Source: Rummagene, which extracts columns of genes from supplementary tables. Genes are given as human symbols even where the study used another organism, and not in the table's order.

Genes (7): NKX2-2 NKX6-1 PAX6 PCSK1 PDE3B PTPRN2 RFX3
Column: NIHMS56019-supplement-1.pdf-10-Unnamed_0
Caption: β-cells; and PDX1, which is present in β-cells and more scarce somatostatin-producing islet cells17-21 (**Supplementary Fig. 1a-c**)

Genes (5): FOXA2 MAFB NKX2-2 NKX6-1 PDX1
Column: NIHMS56019-supplement-1.pdf-33-K4me3
Caption: β-cells; and PDX1, which is present in β-cells and more scarce somatostatin-producing islet cells17-21 (**Supplementary Fig. 1a-c**)

Genes (64): ABCC8 ADCYAP1 CACNA1C CACNA1D CACNA1E CDKAL1 CHGA CPE DACH1 FFAR1 FOXA2 FOXO1 FXYD2 G6PC2 GAD2 GCK GIPR GJD2 GLIS3 GLP1R HNF1A IAPP INS INSM1 ISL1 KCNB2 KCNJ11 KCNK10 LMX1A MAFA MNX1 MYT1 NCAM1 NEUROD1 NKX2-2 NKX6-1 PAX6 PCSK1 PCSK2 PDE3B PDX1 PRKCA PRLR PTPRN PTPRN2 RFX3 RFX6 RGS4 SCG2 SCG5 SCGN SLC2A2 SLC30A8 SNAP25 SOX4 ST18 STX1A SULT4A1 SYT4 SYT7 TCF7L2 TM4SF4 UCN3 WNT4
Column: NIHMS56019-supplement-1.pdf-36-Symbol
Caption: β-cells; and PDX1, which is present in β-cells and more scarce somatostatin-producing islet cells17-21 (**Supplementary Fig. 1a-c**)

Genes (5): ABCC8 FFAR1 GAD2 KCNJ11 MNX1
Column: NIHMS56019-supplement-1.pdf-36-usage
Caption: β-cells; and PDX1, which is present in β-cells and more scarce somatostatin-producing islet cells17-21 (**Supplementary Fig. 1a-c**)

Genes (19): ANK1 ARAP1 BCAR1 C2CD4A CDKAL1 GCK GIPR GLIS3 KCNQ1 KLHL42 MAEA SLC30A8 TCF7L2 THADA WFS1 ZBED3 ZFAND3 ZFAND6 ZMIZ1
Column: NIHMS56019-supplement-1.pdf-39-Locus
Caption: β-cells; and PDX1, which is present in β-cells and more scarce somatostatin-producing islet cells17-21 (**Supplementary Fig. 1a-c**)

Genes (15): AMT ARAP1 CDKAL1 CRY2 DGKB G6PC2 GCK GLIS3 MADD PCSK1 PDX1 SLC2A2 TCF7L2 WARS1 ZBED3
Column: NIHMS56019-supplement-1.pdf-40-Locus
Caption: β-cells; and PDX1, which is present in β-cells and more scarce somatostatin-producing islet cells17-21 (**Supplementary Fig. 1a-c**)

Paper: PMC3935450
